Paper: PMC8279039
Source: Rummagene, which extracts columns of genes from supplementary tables. Genes are given as human symbols even where the study used another organism, and not in the table's order.

Column: v1.xml-Table_4-Gene
Genes (22): ATM, BLM, BRCA1, BRCA2, CHEK2, FANCC, FANCM, GPRC5A, KAT6B, KDR, MAX, MITF, MSH6, MUTYH, NOTCH2, PALB2, POT1, RAD51D, RET, TP53, TYK2, XRCC2
